Paper: PMC6687633
Gene lists read by software from the paper's tables and supplementary files (Rummagene). Names were converted to human gene symbols, whatever the organism studied; row order is not kept.

Column: MGG3-7-e846-s001.docx-1-Gene
Caption: No significant differences in clinical characteristics were observed between those excluded and included (Table **S1**)  Click here for additional data file
Genes (7): NOTCH3 VEGFA ALOX5AP KDR APOA1 MTHFR VKORC1
